Gene lists read by software from the paper's tables and supplementary files (Rummagene). Names were converted to human gene symbols, whatever the organism studied; row order is not kept.

Genes (5): GAPDH, NEU4, NPL, ST6GALNAC1, TSC1
Column: Table1.docx-1-Gene_Name

Paper: PMC12723005
